Paper: PMC9521679
Gene lists read by software from the paper's tables and supplementary files (Rummagene). Names were converted to human gene symbols, whatever the organism studied; row order is not kept.

Column: Table2.xlsx-Res-Chi-square_test_results_of_the_top_20_genes_with_the_highest_mutation_frequency
Caption: Click here for additional data file
Genes (20): ZFHX4, SPTA1, COL11A1, LRP1B, ZNF536, XIRP2, USH2A, KRAS, PCLO, CSMD3, NAV3, CSMD1, RYR2, TP53, TTN, ANK2, FLG, PCDH15, FAT3, MUC16
